Paper: PMC5875757
Source: Rummagene, which extracts columns of genes from supplementary tables. Genes are given as human symbols even where the study used another organism, and not in the table's order.

Column: pone.0194400.s001.docx-3-Gene_symbol
Caption: Characteristics of the subjects in the discovery GWAS are shown in Table A in **S1 File**  Supporting tables and figures for the analyses of GWAS, cytokines, and gene expression of neutrophils in African-Americans with benign ethnic neutropenia.(DOCX)  Click here for additional data file
Genes (26): ASH1L ZBTB7B FCRL2 SEMA4A RIT1 CD1E LMNA CLK2 SMCP GPATCH4 FCRL5 TTC24 NOS1AP DDR2 KIRREL1 SLAMF9 OR10J1 OLFML2B ANXA9 ACKR1 UBE2Q1 AIM2 PYHIN1 SLAMF8 RHBG IFI16

Column: pone.0194400.s001.docx-6-GENE
Genes (27): MSTO1 OLFML2B KHDC4 NTRK1 OR6N2 PYHIN1 TAGLN2 USF1 SPTA1 FCER1A HCN3 RIT1 OR10J5 GON4L IFI16 OR10J1 DAP3 IGSF9 FCRL3 FCRL5 CD48 ASH1L CD1A AIM2 ACKR1 PEAR1 CRABP2

Column: pone.0194400.s001.docx-8-Gene_Symbol
Genes (19): HNRNPDL TUBGCP5 CEP95 RGS20 HECTD4 ZNF91 CRX TGFA KDSR ZFYVE9 GCN1 LCP1 HSPA1B ZNF329 RNF5 MMP9 SEC14L2 CALCB FNBP4

Column: pone.0194400.s001.docx-10-Network_Objects_from_Active_Data
Genes (5): TGFA RNF5 MMP9 HSPA1A ZFYVE9

Column: pone.0194400.s001.docx-11-Gene_Symbol
Genes (36): PNO1 HIPK3 SUPV3L1 MADD NDST1 FYRD1 TCF20 COG3 ZNF281 POFUT2 TNPO2 COG1 CDK16 EDEM3 MON1B DYNC1I1 MTHFD2 PIK3CG CSMD3 TMC7 SCAP DNAJC5B RMDN3 PPP1CC PRKAA2 PRIM2 RFC2 NUCKS1 RBM19 TRAPPC8 TRMT9B ZNF148 ZNF83 BORCS5 TRMT2B TRAPPC5

Column: pone.0194400.s001.docx-12-Gene_Symbol
Genes (29): RIF1 LAMP2 IKZF4 IL11RA PTCD3 SPAG9 PNISR PYGL SMN1 SPRYD3 SETD2 SULT1B1 ACTA1 RNF43 BTG1 FNTA RGS11 BTNL8 TMIE CLPX TBPL1 PIF1 MSTO1 HNRNPA1 RNF130 HECW2 PRKDC LGALS8 CIMIP4

Column: pone.0194400.s001.docx-13-Gene_symbol
Genes (40): FOXJ1 BTBD16 NADK FNTA MAST1 ZP3 MBOAT1 NECTIN3 PIGO BMP8B MIPEP PARP4 UGGT1 ALG5 GPBP1L1 LAG3 TUFT1 INSR FAR2 CDSN RS1 LYLDT1 CTHRC1 COL9A3 MIA3 LAMB3 TRIM24 EMILIN1 VGLL1 ZNF703 PPP4R2 LIPI MAN1A2 CREB3L1 C1orf122 CXCR6 KCNT2 FBXO27 CYP26C1 OXGR1
